Paper: PMC5884640
Source: Rummagene, which extracts columns of genes from supplementary tables. Genes are given as human symbols even where the study used another organism, and not in the table's order.

Column: oncotarget-09-15451-s002.xlsx-Sheet1-Unnamed_1
Caption: kb from the TSS or within the transcription unit were considered for further analysis (**Supplementary Table 1**)
Genes (49): ARID5B, RERE, MAP1LC3B2, ENG, VPS13D, PPP4R2, DAP3, SPTAN1, XRN1, PPM1E, FER1L6, KCNJ1, TBC1D5, MAN1A1, NPSR1, HAPSTR1, TP53, UQCRC1, ASAH2B, NDUFB11, UBALD1, DAOA, PHIP, TSSK6, MAN1A2, LGR6, TAOK3, HERC3, TBC1D9, SLC7A1, OR2A14, NUP153, CDK14, SYNPO, SLC25A24, PRKCA, FGR, PLA2G4F, RASSF3, KIAA1328, KIF1B, SERBP1, ABHD2, C1S, MBNL2, PLEKHA2, ABCC1, SLC30A5, ADAMTS1

Column: oncotarget-09-15451.nxml--Gene
Caption: combined the data from our screen with publicly available Oncomine™ microarray gene expression data [**2**]  Candidate AIPC progression genesOR2A14FER1L6TAOK3MAN1A2MBNL2SERBP1PLEKHA2SPTAN1ADAMTS1SLC30A5ABCC1SLC7A1SLC25A24
Genes (13): SPTAN1, ADAMTS1, OR2A14, MBNL2, TAOK3, FER1L6, ABCC1, MAN1A2, SLC25A24, SERBP1, PLEKHA2, SLC7A1, SLC30A5
